Source: Rummagene, which extracts columns of genes from supplementary tables. Genes are given as human symbols even where the study used another organism, and not in the table's order.

Genes (25): NDUFA3 OGDH SLC2A3 OPA1 DLAT TOMM22 MFN2 HSPA9 VDAC1 FASN TFB2M ACADVL SLC25A5 ETFA MYC NPC1 SLC26A6 ECHS1 NNT FXN ACAT2 P4HA1 STARD4 LDHB ATP6V0B
Column: 12672_2022_524_MOESM14_ESM.xlsx-GeneSetsSelectionList25-Supplemental_Table_8_-_List_of_25_DEG_as_potential_Metabolic_Reprogramming_signature_of_CP_AP_and_BC_cells_in_CML_patients
Caption: Additional file14 (XLSX 12 KB)

Genes (55): AK4 TGM2 XPNPEP1 ALDOA UGP2 KLF6 KDELR3 TES PLIN2 GRHPR JMJD6 MT2A SLC37A4 MIF HDLBP PFKP CAVIN1 HSPA5 SLC2A1 P4HA1 ANXA2 PIM1 RBPJ WSB1 ENO1 P4HA2 DDIT3 BHLHE40 IER3 PRDX5 PPP1R15A HEXA HK2 PGM2 SLC25A1 SLC2A3 ENO3 MYH9 BNIP3L LDHA PKLR PFKL SLC6A6 TPI1 GPI GBE1 ALDOC FAM162A PGK1 DDIT4 SCARB1 HK1 HOXB9 IDS GAPDH
Column: 12672_2022_524_MOESM10_ESM.xlsx-Hypoxia-SYMBOL
Caption: Additional file10 (XLSX 765 KB)

Genes (76): HDLBP EXT2 BPNT1 FKBP4 NASP TALDO1 B4GALT1 CDK1 PSMC4 ABCB6 QSOX1 SOD1 TXN HMMR PGM2 ALDOA GALK2 KDELR3 GNPDA1 PFKP PPIA RARS1 PGLS SLC25A13 LDHA SDHC MDH2 NDUFV3 MDH1 AK4 NSDHL IER3 ARPP19 SLC37A4 PLOD1 GFUS STMN1 AGL FAM162A GFPT1 PGAM1 KIF2A GMPPA ME1 UGP2 KIF20A HSPA5 HS2ST1 MED24 GALE GOT2 POLR3K GUSB GOT1 P4HA1 MPI DDIT4 PGK1 AK3 COG2 CTH MIF PMM2 COPB2 P4HA2 DLD ECD PKM HK2 B3GAT3 RPE G6PD HAX1 AURKA TPI1 ENO1
Column: 12672_2022_524_MOESM10_ESM.xlsx-Glycolysis-SYMBOL
Caption: Additional file10 (XLSX 765 KB)

Genes (37): ECH1 MVK FASN MVD S100A11 HMGCS1 EBP SCD ETHE1 ANXA5 GUSB SC5D ALDOC ACSS2 STARD4 LDLR TM7SF2 ATXN2 ACTG1 NIBAN1 TMEM97 IDI1 LSS HMGCR TRIB3 SREBF2 ANTXR2 PLSCR1 ACAT2 FDPS NSDHL CYP51A1 CBS SQLE FDFT1 DHCR7 CTNNB1
Column: 12672_2022_524_MOESM10_ESM.xlsx-Cholesterol_Homeostasis-SYMBOL
Caption: Additional file10 (XLSX 765 KB)

Genes (29): CALU P3H1 ITGA5 NNMT IGFBP4 SAT1 COPA LGALS1 SERPINH1 ITGB1 TPM1 FUCA1 GADD45A MCM7 EMP3 CD59 QSOX1 PMP22 FLNA PPIB PLOD3 TPM4 PDLIM4 VIM TIMP1 PLOD1 TGM2 FN1 ECM1
Column: 12672_2022_524_MOESM10_ESM.xlsx-EMT-SYMBOL
Caption: Additional file10 (XLSX 765 KB)

Genes (59): CASP8 PPT1 DIABLO ANXA1 SOD1 CTH PPP3R1 F2R GSR MADD SQSTM1 TIMP1 CCND2 ADD1 IFITM3 LMNA CD69 DAP3 DNAJA1 IER3 BID KRT18 DDIT3 ETF1 HMGB2 GSN TOP2A CASP9 DNM1L BRCA1 GADD45A PDCD4 DAP EBP TSPO VDAC2 BTG3 CASP2 RHOT2 BCL2L1 CFLAR SAT1 GPX4 BCAP31 BNIP3L SLC20A1 SOD2 MCL1 PMAIP1 PTK2 SC5D CTNNB1 CASP3 HSPB1 IFNGR1 TXNIP DFFA DNAJC3 BCL10
Column: 12672_2022_524_MOESM10_ESM.xlsx-Apoptosis-SYMBOL
Caption: Additional file10 (XLSX 765 KB)

Genes (26): ZNF277 PTPRR TSPAN13 PPP1R15A SDCCAG8 FBXO4 PTCD2 FUCA1 ADAM17 GYPC LCP1 TFPI AVL9 IL2RG ALDH1A2 WDR33 LAPTM5 AMMECR1 CCND2 PRELID3B ATG10 SCG3 TOR1AIP2 TRIB2 JUP RBM4
Column: 12672_2022_524_MOESM10_ESM.xlsx-KRAS-SYMBOL
Caption: Additional file10 (XLSX 765 KB)

Genes (151): PNP RAB1A UBE2D3 HMGCR LDLR ATP6V1D USO1 SC5D PDAP1 SLC37A4 PGK1 MCM4 LDHA SEC11A PFKL CANX HSPA5 DDIT3 TUBG1 PSMG1 ACTR3 ADD3 TRIB3 GPI ALDOA ENO1 SORD MCM2 UFM1 PPIA HSP90B1 ELOVL6 CTH FADS1 TBK1 ELOVL5 CTSC HSPA4 HMGCS1 TM7SF2 NIBAN1 PSMC2 EBP DHCR24 PSMA4 GLA GTF2H1 SLC2A3 TXNRD1 CYP51A1 RRM2 SDF2L1 ATP5MC1 MLLT11 RDH11 SHMT2 HMBS IFRD1 ABCF2 TFRC PSAT1 STIP1 EPRS1 EEF1E1 PSMC4 PSMD14 SSR1 AURKA PRDX1 ASNS GMPS HSPD1 ETF1 SLC1A5 RPN1 P4HA1 CALR PSMB5 NUP205 PPP1R15A PLK1 ACSL3 BCAT1 TCEA1 SERPINH1 CCT6A CYB5B SLC7A5 SQLE SCD ACLY BUB1 ARPC5L TUBA4A IMMT TMEM97 GBE1 SLC6A6 BHLHE40 NMT1 RPA1 HK2 LTA4H HSPE1 CCNF COPS5 GOT1 TES RIT1 PPA1 PSME3 SLC2A1 NHERF1 SERP1 UCHL5 SQSTM1 HPRT1 G6PD MTHFD2 HSPA9 DDIT4 CACYBP FKBP2 NAMPT PITPNB PSMA3 TPI1 STARD4 GAPDH POLR3G ACTR2 DHCR7 EIF2S2 M6PR PSMC6 QDPR ME1 GSR PSMD12 PSMD13 IDI1 PNO1 DHFR CCNG1 INSIG1 NFYC WARS1 PHGDH AK4 DDX39A SKAP2
Column: 12672_2022_524_MOESM10_ESM.xlsx-MTORC1-SYMBOL
Caption: Additional file10 (XLSX 765 KB)

Genes (164): SLC25A3 NDUFA1 VDAC2 LRPPRC MRPS11 LDHA ACADVL ACO2 CYC1 GPX4 NDUFAB1 ATP5F1C ATP6V1F COX7A2L MRPS22 TIMM8B MDH2 TIMM50 DLAT MRPL15 LDHB SDHD DECR1 SLC25A4 FH TOMM22 NDUFV2 PHB2 NDUFB3 ALAS1 PDHX COXFA4 SDHB IMMT NNT COX8A ATP5MC2 UQCRB UQCRFS1 FXN NDUFS6 ETFA NDUFA9 GOT2 NDUFS4 ATP5PO VDAC3 MRPS30 ECH1 ACAT1 TIMM17A ACADM AFG3L2 OPA1 NDUFS7 NDUFA8 ATP5F1E ATP5F1B NDUFB2 PMPCA NDUFV1 UQCRQ COX5A PRDX3 NDUFS2 ATP6V1E1 SUPV3L1 ATP5MC3 SDHA OAT COX6A1 CS NDUFS1 NDUFC2 SDHC ATP5PD ATP6V0E1 MGST3 ATP6V1G1 ATP6V0C MRPL11 UQCR11 VDAC1 COX4I1 COX10 COX7B ATP6V1D CYCS ATP5MG ABCB7 COX7C NDUFA2 NDUFS3 UQCRC2 CYB5R3 MFN2 ATP5F1D ATP5ME ISCU ETFB COX6B1 MTX2 NDUFA6 ATP5MF POR NDUFA3 COX15 UQCR10 PDHB COX17 IDH3G UQCRH OXA1L HADHA HSD17B10 ATP5F1A MDH1 MPC1 ATP5PB NDUFB6 ATP6V1H IDH3B NDUFB4 RHOT2 NDUFA5 COX7A2 OGDH COX6C NDUFA7 TIMM9 COX5B ECHS1 SLC25A20 NDUFB8 MRPS15 UQCRC1 ATP6V0B ISCA1 HSPA9 GPI BCKDHA GRPEL1 ACAA1 NDUFS8 MRPL34 ATP6V1C1 IDH2 ATP6AP1 MTRR SUCLG1 ATP5MC1 NDUFB1 AIFM1 HCCS POLR2F NDUFC1 ATP5PF HADHB TIMM13 SLC25A11 DLD PDHA1 NQO2 SLC25A5
Column: 12672_2022_524_MOESM11_ESM.xlsx-OXPHOS-SYMBOL
Caption: Additional file11 (XLSX 198 KB)

Genes (185): CBX3 CCNA2 PPIA PSMA7 XRCC6 MCM4 PSMB2 ILF2 SNRPD2 XPOT EIF4A1 HNRNPA1 PSMC4 SYNCRIP RPL6 TFDP1 PSMB3 PSMA1 HNRNPA3 HDDC2 POLE3 ABCE1 MYC EIF2S1 SNRPG CTPS1 ACP1 COPS5 NPM1 SERBP1 KARS1 EIF3J SNRPD1 DHX15 VDAC3 EIF4G2 PA2G4 EIF4E SRSF2 SRSF7 HPRT1 GLO1 PSMA4 YWHAE PWP1 IMPDH2 TXNL4A PSMD8 PHB2 RPS2 EIF4H NAP1L1 IARS1 NOP16 RPLP0 CUL1 EEF1B2 RPL18 CCT3 DDX21 HNRNPA2B1 NME1 CNBP EIF1AX DEK RPS6 PRPS2 KPNA2 PTGES3 HDGF RPS5 RFC4 CCT5 CLNS1A RPL14 RPS10 SNRPA1 NCBP1 RAN LSM2 PRDX4 RSL1D1 CANX RNPS1 COX5A PGK1 C1QBP EPRS1 MRPS18B PCBP1 HSP90AB1 TYMS PSMD3 SF3B3 NOLC1 GOT2 PSMC6 PSMD14 SLC25A3 USP1 TUFM CDC45 HSPE1 BUB3 ERH MCM5 VBP1 VDAC1 SRSF1 UBE2L3 RRM1 GNL3 TRIM28 EIF3D PABPC4 ETF1 CCT7 UBA2 KPNB1 XPO1 TARDBP PABPC1 HSPD1 NCBP2 POLD2 HNRNPD SF3A1 G3BP1 CCT4 LDHA ODC1 TCP1 SRSF3 CCT2 SNRPA CDC20 PPM1G PRDX3 SRPK1 SNRPD3 DDX18 PSMA2 EIF2S2 LSM7 EIF3B CSTF2 RPL22 RANBP1 MRPL9 PHB1 U2AF1 SSBP1 PCNA H2AZ1 DUT FBL PSMA6 NHP2 AIMP2 MCM6 SET SMARCC1 APEX1 HNRNPR STARD7 RUVBL2 MAD2L1 SSB SRM PSMD1 IFRD1 RPL34 MCM2 PSMD7 HNRNPU RACK1 NDUFAB1 CDK4 RPS3 YWHAQ MCM7 HDAC2 HNRNPC NOP56 CYC1
Column: 12672_2022_524_MOESM11_ESM.xlsx-MYCv1-SYMBOL
Caption: Additional file11 (XLSX 198 KB)

Genes (42): BYSL GNL3 SLC29A2 NOP2 SORD MCM5 RABEPK NOP16 TCOF1 TFB2M SUPV3L1 MRTO4 FASTKD4 FARSA WDR43 PA2G4 NOP56 RCL1 MYC CDK4 SRM NOLC1 GRWD1 TMEM97 HSPE1 HK2 PHB1 LAS1L IPO4 MCM4 AIMP2 DCTPP1 NPM1 PLK1 IMP4 MPHOSPH10 WDR74 NIP7 CBX3 NDUFAF4 HSPD1 DDX18
Column: 12672_2022_524_MOESM11_ESM.xlsx-MYCv2-SYMBOL
Caption: Additional file11 (XLSX 198 KB)

Genes (99): NPC1 SC5D TIMM13 NDUFA3 SQSTM1 SLC2A1 SDHD SLC25A11 MYC NDUFV1 LDHA MRPL11 SUCLG1 MFN2 STARD4 P4HA1 SDHB OGDH ACAT1 VDAC3 FXN SREBF2 VDAC1 CYP51A1 ECHS1 GRPEL1 NDUFC1 SLC26A6 GOT2 INSIG2 MVD FDFT1 IDH3G MVK POLR2F COX6A1 TIMM8B NDUFAB1 OXA1L INSIG1 COX5A FASN FH IDH3B IDI1 NDUFS2 NNT SLC20A1 ACAT2 MCL1 MRPS15 SCD OSBPL2 MRPS30 PFKP TOMM22 PPP1R15A NDUFA9 ALDOC ACADVL SLC25A4 MTX2 SLC25A5 COX4I1 LDHB NQO2 FDPS NDUFS8 OPA1 TFB2M ALDOA GPI EGR1 TM7SF2 SLC25A20 OAT MDH2 PRDX3 NDUFS3 HMGCR SQLE TIMM17A LDLR NDUFS6 PGK1 ATP6V0B HSPA9 TIMM9 PGAM1 PDHA1 HMGCS1 NDUFB6 NDUFC2 NDUFA7 ETFA HK2 CS DLAT SLC2A3
Column: 12672_2022_524_MOESM12_ESM.xlsx-Sheet1-Supplemental_Table_6_-_List_of_99_DEG_as_potential_Metabolic_Plasticity_signature_of_BC-K562_cells_under_hypoxia
Caption: Additional file12 (XLSX 14 KB)

Genes (70): HSPA8 TIMM13 ALDOC NDUFS3 TOMM5 PHB1 MRPL50 SUCLG1 GLUL GAPDH MRPL48 NDUFA7 MRPS26 ATG13 CAT TOMM22 P4HA2 NDUFAF4 ME1 ALDOA LDHB PGK1 FASN GOT2 MRPL4 MRPL20 IDH3B MDH2 MALSU1 MTCH2 MRPS5 GFPT1 BNIP3 HMGCR MRPL11 SQSTM1 MRPS30 MRPL46 PKM MRPS7 MRPS27 SLC2A3 NDUFS6 MRPL34 MRPL12 PFKFB4 MRPS15 SOD2 TXNIP NDUFC2 COA3 SLC25A39 PRDX3 FH LDHA P4HA1 NDUFAF3 MRPL28 MRPL16 MAP1LC3B NDUFA12 MRPL13 GPI SLC25A5 HMGCS1 PRDX2 MRPL18 BNIP3L SLC25A19 TIMM50
Column: 12672_2022_524_MOESM7_ESM.xlsx-differExpression-Supplemental_Table_1_-_Mitochondria_and_cell_metabolism-associated_genes_with_differential_expression_under_hypoxia_in_BC-K562_cells; 12672_2022_524_MOESM7_ESM.xlsx-differExpression-Unnamed_7
Caption: Additional file7 (XLSX 287 KB)

Genes (1944): RPS27 UBAP1 C17orf58 NAP1L4 H3C4 SAT1 KLHL12 LDAH CCDC174 LBR CIAO2A PRKDC COPS4 PCYOX1 ITGA5 POLD4 RNF10 PSAT1 TSLIG3A SCAMP3 CD164 SLC2A1 RPN2 ELAC2 PSMD11 TIMM44 MAGEA6 MTHFR ODC1 NABP1 RPS15A STARD8 SERINC1 NAMPT MTCH2 MMUT UNK DDX47 TMEM63B RASSF7 EXOSC9 TMED9 MPST NUBP2 ATP5MF GOLT1B BACH1 BID ARHGEF7 TIMM13 POLR3K ABCB7 TSFM GPS1 EIF1AX CHMP5 HSPD1 CEP57 PRDX2 PPP2R1A NBR1 EXOC6 SESN2 MRM3 NDUFA12 KIF2A MLXIP SQLE MOB1B RPS26 NDUFA8 NPM1 TPD52L2 INSIG2 RNASEK GRIPAP1 PANK3 RPL7L1 GNPAT GGH OR51B4 SLC48A1 TBL1XR1 HPCAL1 RPL36 ASCC1 DLAT CDCP1 GOT2 RFC5 RNF138 NUP93 HSD17B4 LARP1B CCT4 PAF1 ZYX MAP1A NOSTRIN SNU13 IKBKG LSM5 DCTN5 POLA2 ANP32B TSLIG1 TDRKH POLR1E CD59 MUTYH BLMH RECQL GADD45A UQCR11 PSMC1 KIAA1586 HK2 MRPS7 POC1A OPA1 PIGV C14orf119 TADA1 NOP16 PNO1 WAC GABRE TNPO2 SURF6 SNRNP25 GP6 LAMTOR3 ELP5 DHRS7 TMEM116 SERPINB1 FECH NDUFS2 SIGIRR SLC35A4 FHL2 AARS1 ANKRA2 SRSF3 FEN1 PNPLA8 EPCAM PPIL4 EIF4EBP1 BSDC1 UFSP2 PYCR1 LMNA ATP5MC2 AKIRIN2 MSRB1 HSPA14 NDUFS6 COPS3 DIAPH1 PUDP NIP7 CCT7 PHF3 HSD17B11 MBNL2 MCM4 PSMG4 ARF4 SMIM15 RFK IMPDH1 MASTL TMEM33 LRR1 HBG1 SLC25A5 CNOT4 BZW2 CCDC82 TIMCC COQ8B CUL1 RNF34 TBCD TOMM22 RNFT1 PRMT5 POP5 ABCE1 CUL4B HMGN1 SLC39A3 MLX RUVBL1 LPIN1 CD69 RNF130 SLC2A3 XPO5 NLE1 TXNDC12 MVK TIMP1 MTERF2 TRIM24 GOLPH3L AATF YDJC AZIN1 ARID3B RPA1 KLF10 GRSF1 THAP7 OSER1 PNP ALDOC SOSTDC1 SLC38A2 TMEM14C EAPP HNRNPDL PCCB RBBP4 PHACTR4 UCHL5 HMGCS1 DHPS LYPLA2 APEH FASTKD4 PPIF CYBA RAC2 PIGT POLR2C PRADC1 CRYZ FIP1L1 LDLR IMP3 SYF2 NDUFAF4 COPE SEC24A SYNGR2 UTP6 PRRC1 SLC25A19 SARAF GGA3 FADS1 MRPL36 HACD3 ASH2L ZFAND6 SCD PDCD4 GTF2H1 CEBPZ LDHB CHIC2 FDPS TSPO CHID1 GINS2 HIGD1A FNBP4 CD52 MRPS14 MRPL27 PRPF8 NFYB KRIT1 PLAA ATP5F1B PAFAH1B3 COA4 SRSF4 NOL11 KLHDC3 PYCR2 LYAR CHCHD1 TMEM134 DDX23 LTA4H MRPL54 RHEB COG2 GDF15 BUD23 FSAF1 SMAP1 ZWINT ZNHIT3 R3HDM4 NPC1 TM2D3 ELK1 DHRS3 GRWD1 ANKHD1 POLR1A ESPL1 CALM3 RNASEH2C AHNAK ARHGDIB MRPS28 POLR3H ILF3 PARK7 PRKCB PFKP SQSTM1 PSMC5 PAIP2 MOCS2 PHLDA2 TMEM147 ADD3 RPUSD3 NUP155 DIAPH3 TMEM179B LARP4B ANAPC15 ATOX1 SEC13 TBC1D23 CTBS PPA1 S100PBP CHEK1 GYG1 NDUFS5 SDHC RNF6 LEPROTL1 MAGEA3 PITRM1 ICAM2 CREG1 FUNDC2 NDUFC2 RRM2 MRPL14 PSMB2 FARSB MDH2 CTSL PARP1 ANO6 H3C2 KIAA0319L MRM2 MIEF1 EXOC5 EIF1 SEC63 PDE4DIP VTI1B LAS1L NUTF2 AURKAIP1 RAB8B CHP1 ATP5MJ HAX1 MRPS35 MESD MYD88 PDXDC1 NEMP1 PQBP1 SNRPF FAM174C STON2 CALU HERC4 UBAP2L YIPF4 DOK3 COMMD4 DNAJA1 KARS1 MAGEB2 C9orf78 TM4SF19 CD53 RAE1 FBXO4 SLU7 TUBB2A CMC4 FH SNAP23 PPP3R1 PSMC6 EIF3M CLCN3 KRT8 GSTO1 PAICS AAR2 HAUS1 NDFIP1 POLR2M UQCRFS1 DLD RAN SLC18B1 ARL6IP4 UCP2 EEF2 VAMP8 COMMD10 IARS2 PTDSS1 PPID NDUFV1 MRPS23 HNRNPH1 PUM3 CA1 LONP1 PLOD3 GHITM EMC4 FAM13B ARHGAP18 UBA6 CT55 CHLSN KIF18A WASHC3 SACK1A RHOG JMJD8 MSH2 IFRD2 CASP9 MPG CDC42 QSOX1 HSPA8 FUCA2 DPCD CPSF3 MORC3 SLC31A1 TPGS2 AGO1 SUB1 PTRH2 ZNF706 PEBP1 CLNS1A UQCC6 BCAP29 PSMA4 CDC27 DFFA INTS5 EIF2B3 IRAK1 IFITM1 PDHA1 ACTR1A AGTRAP SUCLG1 SC5D H4C8 GCN1 LAPTM5 AAMP NOL4L MIER1 SREK1 CMBL VPS25 RCSD1 CUTC TRAPPC2 CDCA4 HMBOX1 PPP5C IMMP1L EIF4E HBA2 TRAPPC3 ENOSF1 CCDC12 SLC35F6 RPS16 IFNAR1 TRMT11 CCND2 DNAJC9 SRSF7 PDCD6 RFWD3 HNRNPC CLTC SEH1L TMEM109 MGST1 G3BP1 MRPS30 NDUFA11 EIF2S1 ANXA2 ARFIP2 TMEM14B GSTP1 LNPK MRPL34 ERH TIMMDC1 NEK6 CEBPG AP2B1 PSMC4 SERPINH1 SLC26A6 PRR13 XRCC5 PTPN7 NUDT1 HOXB9 UBE2T TXNRD1 ATP5F1C PRMT1 PRMT6 TM9SF2 TUBB4B TXLNA MRPS21 DUT FLCN INTS10 CFLAR RCC2 NMT1 PSMB5 P4HA2 EXOC3 PYCARD MRPS34 VEZF1 FANCA POLR2H ALG8 TFAM DEGS1 TLE5 H2AC6 LTV1 EHD2 MRPL9 GTF3A LMBR1L YOD1 ZWILCH POLDIP3 CDC123 MED8 SLC9D1 CAB39 IDS MFGE8 ZFP36L1 SCAF11 DYNLT3 RAD23A LSG1 MAGEA12 COX6C SMARCA4 DMAC1 SMYD2 TOP1 MYL12A BUB1 AK4 ACAT1 TAF11 SLIRP TCP1 OSBPL2 TAGLN2 GFPT1 GBE1 RITA1 DCAF8 AHSA1 CSTF2 TIMM50 MUS81 RPUSD4 NDFIP2 FBXL13 TJP1 EMC6 AIMP2 UFC1 BRD8 NKTR NDUFA3 CREB3L2 HBP1 CTNND1 SIGMAR1 PSMC3 CLIC1 HBA1 SSNA1 MALSU1 YJU2B COX4I1 CETN2 APMAP RAB5C SCAP WDR1 FLAD1 PACSIN2 SMIM7 COMMD3-BMI1 ABCF2 MTHFD1 PREP MKNK2 QPRT CAT TBCE PIGS MRPS9 GPATCH8 CFAP161 ABHD4 ATF7IP UNC45A TOR1B ADH5 SRSF9 RPL8 HSPA13 RALA ADK RAB13 RPL36A VCF2 RB1CC1 CDK4 TMX1 JADE1 TARBP2 HMBS NAA15 MAPK8 CAVIN2 ARRDC3 FAU ME1 UXT IFITM3 EMC1 CRKL GOLGA4 MTX2 VARS1 PSMB3 MRPS11 LASP1 PKMYT1 ADAM17 B3GAT3 CRBN NDUFV3 WDR83OS TOE1 PTGES3 CLPTM1L TMEM214 UBXN10 RIT1 HJURP RPL10 HSPA9 ERLEC1 WDR36 CAPN2 MRPL11 MPLKIP AMFR EEF1E1 BZW1 MAGOHB CTH MCCC2 AUP1 CKAP2L BLVRB TPP1 ZC3HAV1 DRG1 ACTR6 KLHDC4 RNASEH2A CCDC167 H2BC5 CEP76 TSG101 KEAP1 TMX2 KPNA6 RIOK3 MTG1 MRPS25 EEF1B2 BYSL SPCS2 HMMR NUDT5 APOOL REEP5 CCT2 NARF IPO5 TTI1 GALNT2 FASN H2AC8 ORC5 GLRX2 OXA1L NASP MRPS24 HSD3B7 CIB1 HILPDA VAMP4 PTK2B MICOS13 SYNCRIP SLC25A11 POLR2G MLF1 NUP85 SYVN1 POLR2J UBA2 PSAP ASNSD1 NT5C3B ATP2B1 DPH6 DUS2 C11orf24 LRRFIP1 ANAPC5 TIMM22 BAIAP2 RPS6KB2 PGAM1 CEP44 NOP53 PDCD6IP OSTF1 PDLIM5 PUS7 AURKB STK40 ISG20L2 MED20 TMOD1 NDC1 SERBP1 BBLN IDH3B GCSH TMSB10 TOMM20 CD55 PPIP5K2 STX16 COA1 CENPW TRAPPC4 FXR1 NFRKB GSN ABITRAM DDX46 NUP107 UTP11 MCL1 GTF3C2 TSPAN14 ZNF593 TSPAN3 AQR AARSD1 EGR1 MRPS33 OLA1 PFN1 GAPDH DUS3L PUF60 ATP6V1G1 POC1B ATG3 BRMS1 CAAP1 SHISA5 CNOT7 COX5A ARHGAP1 TPT1 AMD1 JMJD4 M6PR ANKRD17 TRUB2 RSL1D1 BNIP3L CD58 ISOC2 BEX4 ATG101 PRDX1 TMEM273 TMEM161A CFAP20 BNIP2 DMTF1 SOD2 INO80C DNAJC11 ACAT2 TRAP1 HMGN2 CYB561A3 GSTK1 NUP214 ELF1 GSTZ1 CCNA2 ORC3 ILKAP TMED4 TMEM41B ARG2 IFT20 DNPEP FAF2 CBS MSH6 RABGEF1 RTN4 NEU1 TMEM59 SF3B5 HSD17B10 NFE2L2 ACTN4 PKM MPZL1 PAK1IP1 RNGTT MND1 HDAC2 MED15 COASY PPP1R15A WDR43 TATDN3 MCM6 NSUN4 GOLM2 USP8 ZNF451 KLF6 ZNF692 ANKRD10 EPM2AIP1 PPP2R2A FLNA LIMS1 XRCC2 PSMA5 PTPA DHX30 MRPL22 UNC13D STXBP2 ERAL1 NELFE GTPBP4 MRPL40 EGFL7 BAZ2A THYN1 TSEN54 MRPL32 PLEKHF2 APRT FAM162A KIF22 ELOA GPATCH4 HSP90AA1 GSR NDRG2 GPN3 BCOR MRPS6 KGD4 PDCD2 SLC25A39 RAD51 U2SURP HYPK CCNB1 POP7 GART SKIC8 MRPS10 ACSS2 RNF168 NRSN2 SPC25 ENOX2 VPS37A S100A6 AK1 MRPL18 IST1 MCCC1 SLC43A1 TAF9 TRMT61B FASTKD3 PIK3CG C6orf62 RNF114 XTBD1 TIMELESS GMPR HMGB1 ARFGAP3 TRAM1 SHMT1 DCP2 PWP1 TUFM KCNH2 TOX4 CTNNA1 CHD4 RWDD2B SLC25A37 RHOC FTH1 NOP10 CD46 BAG6 UGDH COX8A FXYD5 ARLN AEN NOC2L TAPBP SSB ODR4 RRP1B PTTG1 RDH13 MDH1 ATG13 RDH11 TFB2M VIRMA TGDS TSN MFF CSE1L ZC3H15 VPS16 DDX27 CHMP3 MRS2 SFXN4 SELENOW MRPS5 PRPF6 TRIP6 GOLGA2 PSMA7 UBC NCOA4 UTP18 FAM32A CARD19 MTRR ARL2 CENPQ PPP2R1B NUP58 SLC16A1 SURF4 MED24 HAUS5 SUMO2 UBIAD1 GLOD4 PSMA2 GNAI3 TUBGCP4 IL2RG NET1 RPL18 SOD1 VIPAS39 SF3B2 PRMT7 AUNIP BRIX1 SNRPB FAM20B HMOX2 RARS1 LSM2 GTF2A2 PIGP TRMT112 CFAP298 DGCR8 ACADVL GLUL EIF4A3 TPI1 VIM ALAS2 ECPAS SRPK1 MDM4 ARMC8 RPF1 VDAC1 NDUFB10 MCM2 MYCBP NT5DC3 HBE1 MRPS16 GCAT CCDC86 AQP3 SMAP2 POFUT4 DOLPP1 POMP MRPL48 SERPINF1 RLF NUP35 ALDH1A2 H2BC11 TMEM98 EXT2 MRPL16 NEIL3 PSMG1 H1-2 JMJD1C WDR18 LMBRD1 AIDA CCNL1 NDUFA7 UCK2 FKBP4 CCT5 CAP1 SNRPA1 EEF1D KMT5A EIF4A1 KLHDC2 PPM1F APIP H3-3B SORD ETFA TRAPPC6A CTPS1 ABCC4 RBM3 PMAIP1 LRRC59 METTL26 PLIN2 ZDHHC5 BST2 NUP37 CPPED1 NDUFS3 TRMT1 SMYD3 ORC4 DDIT4 POC5 AP1B1 RPL29 SH3GLB1 EXOSC3 ATP5PO SDF2L1 ALDOA CDC20 KRT19 ANXA1 CTCFL LARP1 NOP56 SAP18 ALKBH4 RPF2 LMAN1 DCXR MPI NAP1L1 LRIF1 ASPM ATXN7L3B PCM1 SCPEP1 REXO2 FAH KIFAP3 COPB1 COA7 BHLHE40 ACY1 SLC38A5 ZNF143 MCRS1 STMN1 TRAF2 SLC5A6 KRTCAP2 SF3A3 MDK LSM3 DKC1 NPEPPS DDX18 AGPAT2 MRRF SKAP2 TMSB4X YARS2 SLC25A32 TRMT10C CDC42BPA CNPY2 USP33 WBP2 COQ4 FAAP20 TMEM126A NNMT TNFAIP8 SVIP ATP6V1F NUDCD3 STRAP COMT RPL7A NDUFA9 PDZD11 LDHA ENOPH1 ERMAP RNH1 DYNC1LI1 POLR3G MRPS27 EBNA1BP2 MAP4 SBNO1 NGRN COPS6 AP3M1 MBD4 PCBP1 SF3B3 HSPA5 APEX1 GRHPR TMEM205 ISCA2 ST6GALNAC4 MRPL50 POLR2D GSS NRBP1 SEC31A PRKAB1 ECSIT MRTO4 KRT18 ANXA5 ATP6V0B DRG2 MBOAT7 MRPS26 PBK BUB3 NUP133 TUBB PHB1 PDLIM4 CIRSR TSEN15 PPIE RFC4 ARPC5 RFC2 VMA21 IARS1 PDLIM7 CHORDC1 ITGB1 RMND1 SLC66A1 NDUFAB1 RTL10 UTP4 DNAJA3 NDUFAF3 TES RPL39L CCNI LY6E EGLN2 PLK1 RUVBL2 MCM3 GTPBP1 PGM2 PTP4A1 SNRNP40 TYMS PRDX4 PIM2 DDX21 LRRFIP2 SNRPD1 COA3 RAD51C MAD2L1 ASF1B HNRNPA3 IGF2BP1 RSF1 PCNA PDXK EIF4A2 POLD2 NIPBL DDX56 ABCF1 YIPF5 CLK1 TUBB6 ATF4 IPO4 POLR3E UBE2G2 EIF6 NAE1 USP3 TMEM11 DCTPP1 CCT6A BET1L DHCR24 SSX2IP ADRM1 LRCH3 OGFOD1 DHCR7 NNT ASNS KLHDC10 UBR7 SERTAD3 MRPL43 ARV1 BCCIP TOMM6 NCLN NDUFS8 P4HB MPC1 PPHLN1 PTMA PPM1G SLC39A4 PEMT ATG4A GGCT NUDT9 GTPBP2 GPX4 YWHAZ GNL2 CD3D RAB7A ATP5IF1 RNF26 MSMO1 SERPINB6 SPNS1 BROX DNAJC2 MRPL12 WDR74 MRPL13 AGK MECR SNRPE TFRC ABCF3 FDFT1 RAPGEF6 STARD4 TYK2 POLR2L SLC25A36 LGALS1 ECHS1 TUSC3 LRRC8D TFPI HSPE1 NBAS SSBP1 BOLA3 MRPS18B YARS1 HSBP1 ARPC2 ASPH TSR1 FBL CLTB RPS8 ANAPC7 PPAT TMOD3 UFD1 CHCHD7 MTOR SGTA SS18L2 UQCRH PSMD6 KIDINS220 PSMG2 RRP8 ATP5MC3 STIL PAPOLA NUP50 STK38 GPI P4HA1 HMGN3 FARSA NRM FURIN HSP90B1 GPN1 DYNC1LI2 STOML2 SART3 DCK RPP40 TMEM126B PSME2 ZNF581 SIRAL1 SET SKA3 SNRPD2 CKLF ZNF426 HCCS DARS1 NRIP3 TCOF1 IDI1 NCKAP1L VMP1 ATP5F1D MRPL4 RNPS1 SIVA1 NSRP1 SNX5 TMED3 HYCC1 PYM1 NIBAN1 EIPR1 EXTL2 ATP6V1D PGK1 NDUFAF2 AAAS SH3BGR PTPRR GAR1 EFTUD2 NAA10 YTHDF3 VCL MRPL44 DDX1 MANF SF3B6 ALDH2 ABHD2 ST3GAL2 UQCC2 MRPL28 NIFK NUP42 MRE11 HS2ST1 SMS POLE MAGOH GMPS B4GALT3 RSU1 PRTFDC1 BRD2 IPO11 DNM1L HINT1 SNX17 TPD52L1 SRM CLIC4 PREPL DTYMK MIEN1 PIGU TALDO1 LAMTOR2 TMEM135 F11R STIP1 HDDC2 ILF2 C19orf53 USB1 MYBL2 IMPDH2 ALG3 GMNN TRAF7 GLMN ITPA DPP7 CREB3 CALR USP47 CCAR2 ECM1 MRPL21 RSL24D1 PA2G4 NTHL1 SEC61G MPP1 EIF4B MRPL46 TFIP11 REEP4 PLEKHB2 AIP AHCY TUG1 MRPL19 DYNC2I1 CCNC PPP1R12A QRICH1 NOB1 PIP4K2C THAP1 MAEA CDK5 E2F4 ICMT PLA2G12A LAPTM4A LGALS8 UBXN4 PLSCR1 TBK1 SNX11 TCAF1 RBMX POLD1 LSS TIMM21 C1QBP MAN1B1 DHX40 TNFSF9 DCAF13 AGA TWSG1 COQ8A METTL3 SF3B4 NUDT21 MTO1 H2AC25 ZW10 RBM8A CTDSP2 UBR2 TIMM8A TLN1 MRPL55 SELENOT PEX13 HBZ DDX41 KATNB1 ZFP69B LCP2 SLC29A1 RNPEP SHC1 NDUFS7 WDR4 RBM28 UBE3A EXO1 OSGEP GAGE1 RAD1 RRM1 OAT ZC3H11A RAB31 AIFM1 SLC39A1 R3HDM1 MPHOSPH6 ADD2 CCHCR1 H1-4 PDCL3 CCT8 FHL3 TIMM23 EIF2B4 AIG1 RTRAF HEATR1 ACLY SAE1 TTC3 GLRX5 ATP6V0E1 PSME3 USP39 LAP3 RAB1A CNIH1 EZR SDHAF3 TM7SF2 KMT2E TIMM17B ST7 TMEM9 IER3 YES1 USP10 FIRRM ZMYND8 NUDT4B NUP62 ATP5ME GLRX3 MLLT11 DDIT3 LIN28B GOLGA5 ABL1 TANK VMA12 ARPC1A RIOK1 PPME1 GNPDA1 HMGCR LMAN2L ZUP1 RAB11B DNAJB4 SLC37A4 MIS18A NELFA RWDD1 NUCLEOLIN KEL NSMCE1 UBE2F PFKFB4 PPIL1 ISOC1 FKBP5 COG5 STRN3 EIF3G TUT1 GYPC USP14 NUDC RPL27 BNIP3 KDM5C PRPF19 SETD5 PNKD NDUFS1 RPL39 SERPINB9 RANBP9 C8orf33 UBL4A MT2A TIMM17A FTSJ1 TMEM208 GNL3 POLE3 PPP1CB HNRNPF PJA2 ACTL6A PLEKHJ1 ENO1 HERPUD1 LYSMD3 HAGH SDCBP NAXE MKLN1 GTSF1 NQO2 H2AZ1 DNAJC19 RNF181 DPP3 NFATC3 PCBD1 YPEL5 NHP2 PLRG1 NOAZFP NOLC1 ABHD5 ZNF638 ABHD3 LIG1 MTIF2 PHGDH RHBDD2 LIMA1 TOMM5 CFAP36 AK2 MRPL37 GRPEL1 LAMTOR1 AKIRIN1 EIF3I FKBP8 TMEM209 CRLF3 C15orf40 ADSL TMBIM6 PSMD8 SRPRB IMMP2L MRPL39 MAX TRPV2 RO60 SUPT16H H2BC21 NUP160 ZNF22 FOXRED1 NOL8 CHCHD3 MYL4 PPP2R3C MTNAP1 CYP51A1 CTNNBL1 WDR77 HBG2 SLC40A1 HNRNPR INTS14 CBFA2T3 PHB2 MFN2 TPM4 CD33 ANAPC13 PHF19 PTP4A3 MOB4 ZMPSTE24 PCLAF PAM16 COPA SREBF2 METTL13 CLDND1 COPS5 GEMIN6 ZMAT2 NUMB MYH9 GALM DCAF1 TM9SF1 CLPP IFITM2 COA8 CCDC124 ABT1 POLR2E TSC22D1 ZNF672 CD47 SLC25A17 CUEDC2 RAP1GAP CUTA MICB SERTAD1 EXOSC4 ISCA1 CBFB FBXO42 HNRNPA2B1 RRAGA WASF2 PPP1R10 N4BP2L2 CTSA RASSF1 ADD1 ITCH BET1 HNRNPM TRIM4 PXN RUSC1 PGM3 DDX6 TIMM8B DNAJA2 CENPE EMC7 MYC PRDX3 NELFCD RANBP1 MYL6B ACBD6 CNN2 WSB2 STAT5A POLR2F GFM1 APOC1 TRIB3 SELENOI PDRG1 NME1 PLD3 AHI1 DNAJC8 DNAJB9 CCT3 SDHB AP1G1 TKT MCM7 ZNF280B FTL ILRUN ATP5PB WDFY1 SNX10 RLIG1 INTS11 TBL3 DAP3 MRPS2 UBXN11 HGS CDC45 MRFAP1L1 BCKDHA RANBP3 ACSL3 ARPC1B HNRNPH3 RAB3GAP1 MED16 MRPL20 SLC20A1 HELZ OSBPL8 ARL5A MAPK1 SEC22B ATP5F1A STK26 ATP5PD ATP1B3 ERCC1 BRD3 SH3BGRL3 H2AZ2 PRPS2 TXNIP NECAP2 DBNL PROS1 HDAC1 NAT10 NAPRT ACTG1 SEC14L1 MAP1LC3B PLOD1 TSPAN13 CPSF6 WDR45 ACAD8 XRCC4 GMPPA PDAP1 UFM1 CAVIN1 MRPS15 DLK1 ATP5MC1 S100A13 PRPF40A ASTN2 TGM2 APTX UQCRC1 WDR12 CCNL2 NEDD8 EPS15 SLC25A25 HP1BP3 EIF4E2 MRPS31 TMEM263 STYXL1 SGO2 RAP2B PRSS21 RAB5A DDX39A SUCLG2 TNFRSF10B RAI14 SNRPC HSP90AB1 RHOH ERG28 SLC35B3 NRBF2 BLVRA ZNF106 MVD IMP4 TIMM9 IQGAP1 RALB KDELR3 TCTN3 EIF2D INSIG1 CERS5 NME2 NFYA NGDN UBE2N ORC1 RAB4B ACAP2 NMU UTP3 IDH3G METTL5 ATP6V0A1 NOP2 LMAN2 C19orf25 VPS33A CACYBP ATIC
Column: 12672_2022_524_MOESM7_ESM.xlsx-Top2000DEG-Supplemental_Table_1_-_Top_2000_differentially_expressed_genes_in_BC-K562_cells_under_hypoxia
Caption: Additional file7 (XLSX 287 KB)

Paper: PMC9270554 (part 1 of 2)
